Paper: PMC5088591 (part 1 of 4)
Source: Rummagene, which extracts columns of genes from supplementary tables. Genes are given as human symbols even where the study used another organism, and not in the table's order.

Column: supp_gr.210005.116_Supplemental_Table_S3.xlsx-0_vs_30_min_7SKi_downegulated-gene_name
Caption: Supplemental Material
Genes (1026): AKR1C1, NEB, VWF, PTGIS, CRYGS, ZNF84, TRMT13, ZNF616, PNMA2, RETREG1, POLR1F, FAM76B, ZNF175, ALK, CPXM2, RBM25, BCLAF1, LRATD2, MAP9, ASPM, ALDH1A1, ZNF484, HMGA2, H1-5, GSAP, NEK10, MCM10, SGMS2, ZGRF1, PRPF39, CENPI, SLCO2A1, FAM50B, ZEB1, XPA, LRRC66, SERTAD4, TRIB2, SLC41A2, ZBED11, ESPL1, ATAD2, MMP7, RNF6, USPL1, KISS1, FBXO25, THOC2, TUBD1, TNR, RNF144B, CKAP2L, ZNF112, BIRC2, STAT4, ZFP2, ERCC6L2, MYO1B, SETX, CCDC181, TTK, ATAD5, RGPD8, TMEM200C, GHR, FLT4, DBF4, ZNF682, GNRH1, MPHOSPH10, TBC1D4, SEMA3A, ZNF404, NAA15, GPLD1, ABCA10, UTP23, CARMIL1, IFT74, ALDH5A1, ITGA8, ZNF780B, INPP4B, IMPG1, LRRC17, TAF4B, DDI1, TSPYL5, RNPC3, LEPR, SLC24A5, ZNF154, ZNF780A, THBS1, ZNF655, PDE6B, PRC1, E2F2, TLCD4-RWDD3, HENMT1, ADAMTS18, ACSM1, ZFP37, FRAS1, ZNF644, LIMCH1, CFAP97, MFAP4, TUT7, ZNF711, SACM1L, CAMK1D, SMARCAD1, SRL, CCSER1, ARHGAP11B, SLC16A6, KCNT2, SCML2, COL6A5, WDR97, ZNF569, ZFP57, ANLN, USP53, PRP4K, FAM20A, KCNN3, GALNT3, NDN, PLK4, ASF1B, LACC1, JMY, MREG, CD36, ARHGEF25, SHROOM3, PDE5A, KIF16B, CRISPLD1, PKP2, RUMY2, IGIP, H2AC14, THUMPD1, ZNF93, ZNF12, ATF7IP2, H2BC3, GPCPD1, CDC14B, CEP97, IVNS1ABP, FZD3, SKA1, RAB9B, TUBB1, DIPK1A, PTAR1, MEST, TUSC3, GOLGA8S, ZNF10, ZNF510, CDCA8, ZNF879, DCLK1, ZNF883, DDIAS, COL21A1, KIF18A, TPR, CEP295, CITED2, BUB1B, LUC7L3, ZNF37A, ZNF507, SLC39A8, ZNF845, SYDE2, ZNF248, MTMR10, ZCCHC18, CHRNE, CMTR2, DDX21, AK9, CRYBG3, CDC20, ZNF433, IL12A, LRRIQ1, EMCN, PELI2, HNRNPH1, PLEKHA6, SELP, CDCA7, CHRNG, CREB5, ZNF568, DNAJB14, ZMAT1, ABCA6, GPR155, GCA, CALD1, DTL, TAS1R3, ZNF714, DNM3, CEBPZ, TTC14, ZNF573, PLEK2, ABCB4, SLC30A3, KIF20B, ZNF681, ZNF605, DLGAP5, BRCA1, KIF4A, CEP162, ZNF382, CFAP70, CHML, CEP83, SHPRH, ABCA13, NUSAP1, RUFY2, UAP1, VPS50, MMRN1, BDP1, CADM1, ZNF501, CDC25A, TRIP11, ITGA1, FIGNL1, TIAM1, AHI1, ZNF502, CCDC14, ZNF594, DACT1, ZBTB46, NCAPG, SREK1, PDIK1L, RSRP1, ZNF347, ZNF709, CFAP69, ZNF181, PM20D2, SAMD5, LIN9, ZNF525, ZNF595, MYSM1, CEP78, RAB23, FSTL5, RNF182, FPGT, ARHGEF33, CSGALNACT1, SPIN4, ITGA11, PCDH17, ANO2, MR1, DNAJC2, SORBS1, H3C2, RIOK2, PCDHGA4, CLEC2B, GTSE1, GPM6B, MNS1, APLN, CPVL, ESF1, PPARG, DSEL, ZBTB32, TNK1, H2BC14, MGARP, ZNF614, LMO3, ZNF583, SIKE1, SMC5, RAB8B, EXO1, ZNF395, ERCC6L, MEGF10, BGN, CXCL11, SPESP1, RRP15, CLK1, RPS6KA6, ZNF578, TPD52L1, SP8, CCDC15, CENPE, CLDN20, MT1F, DMD, PYGO1, GLCE, KIF23, WNK4, DIS3, CMKLR1, ZNF146, CEP135, BUB1, SGO1, SULT1B1, CENPU, PLCB4, REEP1, MDFIC, ABCA5, H3C12, MAK16, SMC3, ZNF69, CPE, ELAPOR2, ZNF816, POSTN, FILIP1L, ZSCAN12, WDHD1, LTV1, CDC25C, CCDC190, CENPC, ZNF234, MMP10, CADM3, CCDC66, DIAPH3, ANKRD30BL, CYP27C1, UBLCP1, DMTF1, ZNF214, RAB3C, NKAPL, ENPP4, CYP1A1, ZNF83, KIF21A, ZNG1F, RTL1, ZFP28, ZNF717, TNFSF4, SEMA3E, PHIP, NOL8, MAD2L1, S1PR3, PABPC4L, HJURP, P2RY1, MATN2, FANCM, MGP, FAM169A, PDCD1LG2, ABCE1, ZNF610, NOC3L, ZNF385C, KIF27, DTX3, MTX3, PSG4, NEIL1, ZNF491, NUF2, MT1G, CCDC191, TAF1A, CD34, GRAMD2B, LPL, ADAMTS10, ZBED8, DICER1, CTNNAL1, AURKB, CFB, KIF15, NEMF, HNRNPU, RAD54B, LIG4, PCDHB2, ZNF121, DIRAS3, PHLDB2, CAPNS2, RFTN2, SAMD12, ODF2L, U2SURP, EFCAB5, SEMA6D, KIF11, PPP1R9A, GOLGA4, IL6ST, NRG4, ZNF257, RAPGEF4, ZNF763, BLID, MCM8, POLG2, MOCS1, MTERF1, SF3B1, DTX4, TAS2R31, MS4A2, CCDC68, HSD17B2, NNAT, SMC4, TEX9, CDKN3, PAXBP1, TLR2, DOK3, SMCO3, BRIP1, ZNF485, KLB, PCGF5, YOD1, RAD51AP1, FABP4, MTREX, KIF14, NAP1L2, ZNF793, PCDH9, CAP2, CFH, WNK3, NRK, ZKSCAN7, ZRANB2, UTP14C, RPS6KB1, ZNF470, SSPN, CCNI2, RARB, LY75, IL1R1, FGF2, POPDC1, PAPPA, DEPDC1B, TBC1D23, ZNF480, ZNF607, TSGA10, PCDHGA8, PBK, CEP55, GPX7, ZNF624, NBEA, RASAL3, NEMP2, AUNIP, DNAH14, ZNF850, IKZF2, ZNF195, AGAP6, MAPDA, ZNF649, CDK6, CDCA3, GLRB, DOP1A, CBLN2, H2AC16, STAC, DOK5, SOX5, TRMT5, RAD18, SNAI2, ZNF320, SIM1, DST, POLK, MAN1C1, CEP170, SPAG16, LRRC40, SACS, CFI, ZNF577, RPL36A, ZUP1, ZNF518A, DKK1, CXXC5, PATJ, ZNF600, LRP1B, MBNL3, ZNF302, PRKAA2, ODR4, TRO, CFAP44, SMC2, ZNF141, ZNF91, ZNF180, DSE, NKAIN2, RRM2, MT1H, ZNF100, GABRE, SPEF2, RGS4, ARHGAP11A, ZNF547, TLR1, CCDC82, NKTR, CENPF, SPC25, BDNF, AADAC, MMD, ZNF441, NEK7, IQGAP3, ALKAL2, AMT, NDC80, IL7R, SPAG5, ZNF844, USP47, LMO7, FAM156A, CEP290, SAXO6, PTPN13, DENND2D, RCSD1, RECQL, ZNF471, MAP3K1, RNF180, PDE4D, RGS7BP, MKI67, SIX1, TMEM170B, ANGPT1, ZNF738, GMNC, ZNF665, PSMC3IP, MATCAP2, ASB14, ANKRD18B, BNC1, COL10A1, TRNT1, XRCC2, ALPK3, PKMYT1, ARRDC4, ZNF704, PDK4, GOLGA8A, MKLN1, PDE7B, TUBA4A, LRMDA, ABCA9, GDF7, ART4, PDE1C, ZNF449, ZNF223, FSD1L, ADRB1, ORC1, CCN2, ZWINT, C20orf204, TRMT10C, CCDC150, ITGB4, XKR9, PLVAP, TOP2A, SLC2A12, SNAPC1, TRAM1L1, ZNF518B, EYA1, CARNMT1, GBP3, LDLRAD4, SLC26A7, ALKBH8, UBXN2B, NXN, HOXD1, CD2AP, PCDHGB4, APPL1, PUM3, LRRN3, ZNF160, SLC25A27, MST1, A2M, VPS13A, IQUB, PPIL6, ACSM5, CASP8AP2, ZNF229, TNFSF15, NOP58, SLC15A2, ZNF285, GFPT2, ZNF766, ARSJ, ZNF184, ZNF700, PIEZO2, MEGF11, NT5E, DPP4, ZNF345, FAM111A, PCDHB13, MPDZ, ZNF718, DNAH5, SOCS4, MAOA, SENP7, IGF2R, EPS8, TNFSF18, ST8SIA2, ZNF235, ANGPTL1, CCDC18, TFEC, CCNA2, BLM, ANKRD1, C3orf70, ZNF273, NR1D2, PNPLA4, ZNF678, POLQ, MCMDC2, ZNF215, FAM184A, NRG1, GIPC2, ZNF829, SGO2, SRSF11, SLC44A5, PPP1R3C, ZNF136, ANKRD36, RO60, KBTBD11, ZNF442, SETBP1, EDNRA, P2RX7, TIAM2, BLZF1, TBX18, PNN, GNG2, SLC49A3, PI16, SNCAIP, SGSM1, P3H2, TRERF1, SFMBT1, PDGFD, TPD52, GPX3, SAMD9, C14orf132, RBAK, RASSF8, SKA3, LYPD6, DNALI1, ZNF670, CRPPA, THAP2, GOPC, VWDE, ADGRG6, DAAM2, MLH3, LRRC2, ZNF43, ZNF582, MAMDC2, PIGA, CCDC39, GEN1, ZNF570, HRNR, ZNF33A, OBI1, ZNF326, ADAT2, NAALADL2, ZNF189, KIF2C, LCORL, ZFP3, CKAP2, PBX1, ZNF367, PRDM5, PIP4K2C, GLIS3, STC2, DENND11, PTGFR, ZNF117, AMY2B, CSRP2, EMP2, INSYN2B, ARHGAP25, ZNF493, ESCO2, BRCA2, CIP2A, SLTM, TSHZ3, ZNF107, TICRR, AKAP9, NABP1, CCDC170, ZNF814, ZIK1, MYO15B, CDC6, OIP5, PPAT, NEK2, SLC7A14, UBE2C, PCDH7, MYBL1, NCAPH, PCDH18, CATSPERE, NRN1, N4BP2L2, AMOT, GALNT15, LAMP3, FBXO5, PLEKHG7, SHCBP1, TYRP1, SHISA2, NECAB1, LRRK2, SASS6, KBTBD8, ZNF549, OTUD6B, MAB21L2, UHRF1, ZNF761, PTGR2, ABHD1, ZNF566, UFL1, CEP350, CDH11, RASGRP1, IL10RA, CLEC2D, USP9Y, NEXN, SPDL1, TEX15, MASP1, ATRX, ZNF658, H3C7, ST8SIA6, PNRC2, UACA, TIA1, CLGN, ZNF254, PKHD1L1, KIF20A, BORA, CNTRL, TBK1, KIAA0825, SLAIN1, GOLGA8T, DNTTIP2, MAFB, ZNF431, TGFB2, CLSPN, ZNF423, ANP32E, RNF212, WSB1, PPWD1, ZBTB6, ZNF300, ADPRH, TMF1, SHISA3, NEDD1, TYMP, MTBP, MIPOL1, ZFP82, RFC3, BMP4, RIF1, ZNF770, ANGPT2, IQGAP2, HMMR, HMCN1, ECT2, E2F8, KNL1, CREBZF, RAG2, DAW1, TLR4, SLC5A3, MASP2, ZNF572, CHD1, GRB14, LASP1NB, ZNF563, C5orf63, ZNF418, CLOCK, BMPR1B, HAUS3, BACH2, SFMBT2, USP44, RUMY1, SATB1, IL33, PCM1, DIO2, CTSO, ANKRD50, CHST15, CCDC3, SMURF2, GP6, RALGPS2, ACP5, CAMK4, SRRM5, NCOA2, VGLL3, SYT16, ZNF721, KIFC1, SNTG1, H3C8, ZNF571, FAR1, PLSCR4, VASH2, ARID4B, ZNF197, VIP, UGCG, PCDHA11, PNISR, ZNF135, ABCA8, FUCA1, NOL11, TAF1D, WASHC4, CLK4, ZNF92, ZNF546, MBP, XIRP2, PRKCZ, FMN1, ADAM22, CENPA, ZNF420, POLE2, FAM111B, RPAP3, ENO4, ZNF567, ANKRD36B, ZNF260, SPIN3, HK2, CDK1, SDHAF3, ZNF615, PDE3B, KCNIP4, KIF18B, ZNF483, XYLT1, PHACTR2, PDLIM3, CPLANE1, ETV1, SLF1, DEPDC1, CWF19L2, ZNF283, AK5, ZDHHC23, CRHBP, CDCA2, OCLN, DMXL2, KTN1, ZNF354C, KRIT1, REV3L, AFF3, MTF2, FILIP1, PAPLN, CCDC186, NAA25, CCNE2, G2E3, ZNF44, APLF, CCNL2, EPHB1, ERV3-1, CYP3A5, SSTR5, GOLGA8B, CDC7, ZNF14, SKIC3, DNAH11, FSIP2, ZSCAN18, RCAN2, MAP10, PITPNM3, TIGD2, ZNF440, USP6, CSMD3, PPIG, THY1, GNA14, NEURL1B, LRTM3, ZSCAN23, ZNF354A, PLXNC1, CHORDC1, CPAP, CLDN1, DDX3Y, ZNF25, RNLS, ZFP30, ZZZ3

Column: supp_gr.210005.116_Supplemental_Table_S3.xlsx-0_vs_30_min_7SKi_upnegulated-gene_name
Caption: Supplemental Material
Genes (548): C1R, IFIT1, NOP53, AACS, RSAD2, ACADS, C2CD4A, CLCN7, UBXN6, QPRT, CAPN1, MT1E, RAB43, CDH6, MRPL53, SERPINI1, TKFC, ARPC1B, CD63, SCD, CAVIN3, IRF1, FIBP, IFITM1, NDUFS8, IFI27, IGFBP5, H2AJ, TGFBI, SOX12, KRT15, C12orf57, ZNF628, PDGFRL, WDR13, TMEM35A, ZC3H12A, ACAT2, PRDX5, PTGS2, PRDM1, TMEM256, TNFAIP3, FOXA1, GDF15, CHMP2A, FAU, ABCG1, STEAP3, CCDC85B, CMPK2, KCNN4, TOX2, MEI1, SCN4B, CYSTM1, ATP6V0C, BLVRB, PICK1, CFL1, MZT2A, LHPP, DGCR6L, SOX17, EEF1A2, FOS, TXNL4A, MAP2K6, JOSD2, AQP10, DDB2, MYO5B, AIF1L, AGRN, SALL2, LSS, EPSTI1, SKIDA1, GADD45G, TCIM, BST2, ISG20, COX5B, SREBF2, CITED4, BFSP1, PPP4C, PLAC8, FTH1, G6PD, CHCHD5, SLC27A1, RIMS3, DDIT4, VAC14, MRPL11, ACKR3, TIGD3, NFATC1, HCFC1R1, C2CD4B, PLEKHH3, NDUFS7, LPXN, ATP6V0D2, GGT1, SLC8A1, ABCB9, SPACDR, ABCA3, DHX58, ORAI3, GRID1, CD69, PTPRS, ITGAX, EFNB3, SREBF1, TKT, WNT9A, GCHFR, CACNG8, FADS2, ECM1, SCARB1, TMEM160, MT1X, FSD1, ATP6V0E2, F3, ISG15, NFKBIZ, SUCNR1, GPX1, ARHGAP28, CA13, RASSF2, NDUFB10, TRMT112, TOP6BL, AIP, IRF6, KLK6, ANTKMT, RNPEPL1, TPGS1, ARHGEF9, PGF, WDFY4, TMSB10, ACACB, TFF3, RNF122, DYRK1B, SELENBP1, SV2A, EIPR1, YPEL3, COLGALT1, CENPV, ACSS1, IL1A, STING1, CD82, ETHE1, PPP1R15A, PKP3, ARAP1, MGST3, SLC16A14, REX1BD, PLEC, HS1BP3, FKBP1B, CELSR1, SAMSN1, BANF1, DGKG, LMCD1, CD14, IFI6, KCNN1, MYL6B, H4C16, BEST1, HLX, RTN2, CSTPP1, EBF1, PPM1H, LAMTOR4, UBE2L6, IFITM2, ATP6V0D1, HSPA12B, CDK2AP2, HELZ2, MX2, SELENOH, RPS16, ENO2, TGFB1, CD68, PPM1N, WDR45, TNK2, ZBTB16, MRPL23, CYTL1, COMTD1, DHH, SPNS1, CCNA1, RPLP1, CEND1, EFR3B, CCDC88B, NPTX1, MME, SLC66A2, PHLDA2, SERINC2, MVK, REEP2, BCHE, MZT2B, BHLHE40, FABP3, SELE, NPRL3, VEGFB, SLC16A9, SPTBN2, SNRPN, UST, SKAP1, ZFPL1, NFKBIA, ICAM4, ZNF467, ST6GALNAC1, CHST1, DHRS3, SELENOM, IRF5, NOVA2, VAT1L, CTNNBIP1, ZNF579, ADIRF, CPS1, IFIT3, GPR143, APOBEC3G, PLA2G3, CLDN5, SLC25A45, RILPL2, DLG3, MSRA, MAP6, HS3ST1, CAPG, ACOT7, CYP2S1, GPIHBP1, PLAAT3, STK32B, ATF3, FTL, PTPN23, IL17D, PLCD3, CDKN1A, CRYL1, PARP10, MVD, PPP1R16B, BATF2, PIM3, ECI1, CCDC178, DDX19B, TP53I11, PLAAT4, MDK, HSD17B14, EEF1D, NADSYN1, PCDHGC3, GJA4, SLC6A16, CCS, SERGEF, CSF2, GRAMD1B, HOMER3, IFIT2, COX4I1, ZMAT5, ANAPC15, NUPR1, TNFSF11, PRRT3, NTHL1, CNDP2, APOL1, PACS1, RNFT2, PRR7, TBC1D22A, LIPG, PMAIP1, RINL, TRIB1, MACROD1, CD207, BCL3, RARG, SERPINB2, TRIB3, HSPG2, NIBAN3, PSMD13, TBC1D17, PLTP, IL6, ANKRD13D, IGFBP6, PRSS2, ARL6IP4, DOK2, CARD11, ALDOC, ZNF205, IQSEC2, BRMS1, NR1H3, MPG, EPN3, CA11, PRR12, S100A6, NLRC5, PSMB10, C1S, CIAO2B, FER1L6, NDUFV1, SPINK2, HACD4, OASL, PRSS3, TNFSF9, NAGS, PER1, JUNB, EEIG1, SYT9, ATG13, H1-10, FNDC4, MGRN1, RIPK3, CXCL3, VLDLR, CEBPD, LAMA5, USP54, PKM, NIPSNAP1, IFI35, HSD3B7, OAS1, CD9, UNC5A, TNNT1, CDIP1, STC1, PCDHA4, PTPRH, IRAK1, FDFT1, RAB5IF, CDK4, CDCP1, EHBP1L1, MSX1, PDE6G, SORL1, EFCC1, EXOC3L1, HEY1, AFAP1L1, LFNG, ABCC3, AFF2, SLCO3A1, VAMP5, RPS21, KDM6B, IL4I1, NYAP1, VPS51, DHCR24, GALNT16, ZFP36, ROMO1, CCL20, PEX16, CSTB, OAS3, OAS2, IGF1, PAOX, DRAP1, RND1, TBX21, PTK2B, CRIP2, ULBP1, RGS14, IGFBP2, KRT19, CSRNP1, PRRG2, DUSP10, NUAK2, FDXR, WDR54, MX1, CXCL1, TNF, CCDC69, CNIH3, SPATA20, ST3GAL4, NAPRT, DNER, NCOR2, ITGB2, GSTZ1, LAYN, TM7SF2, NUDT8, INSIG1, PREX1, MPPED1, GLI2, UNC5B, ACE, FADS1, N4BP3, MAP2, KIF26A, D2HGDH, DUSP1, POLD4, MAFF, FLOT1, S100A3, PITPNM1, RPS2, EBP, DUSP5, PELI3, RAI2, FDPS, HIF3A, CHCHD10, TFPT, ALDOA, KCND1, PCYT1B, UNC93B1, ADAMTS4, SCN1B, SIGLEC15, ITM2C, OCIAD2, PYCARD, CHST7, RASGRF2, RAB1B, CHPF, ELOB, MLST8, CXCL2, S100A13, ZSWIM2, CXCL8, TMEM204, APOLD1, GBP4, TSC22D4, PDLIM1, SNCG, RPS3, CORO1B, PLEKHB1, TPPP3, LY6E, ACOT1, DHCR7, LTBP3, FBLN5, IER3, CDKN2A, SULF1, PTRHD1, UBXN1, MMAB, DRP2, DBI, SYBU, RTN1, ESPN, AMDHD2, UCP2, GSTP1, FASN, PCK2, LRP1, SCAF1, CCM2L, CREG2, RBM24, PAPPA2, CAPN5, PEPD, SCNN1A, PSMB8, EHD2, ITPRIP, PSME1, SPECC1, CIC, CA5B, TCN2, TRAPPC2L, COL1A2, EFNB1, SLC50A1, DTD1, SLC25A1, SNTA1, SYNGR3, BBC3

Column: supp_gr.210005.116_Supplemental_Table_S2.xlsx-30min_TNF_vs_C646_downregulated-gene_name
Caption: Supplemental Material
Genes (833): KRT8, CTNS, MAK16, RPL11, MMRN1, ANO10, PNN, WDR36, PRDX1, COPA, HOXA10, CCDC73, RPLP0, CSNK1A1, EXOSC9, RPS25, GLIPR1, HOXD8, RPS28, ARL8A, WDR83OS, SSRP1, CARM1, KLF10, GPBP1, NAV3, OAZ3, GOLGA4, CREB3L4, SNAP47, HVCN1, CARD8, CSDE1, METTL5, CCNG1, HBP1, HTRA2, WDR11, TMSB10, CXCL8, ERCC1, PIH1D2, NUFIP1, POLR3H, ACSM3, ASB6, EXOC5, ACAT2, DHX32, SSBP1, ARHGEF2, CEP170, TPM4, NOLC1, SETD5, CEPT1, BTF3, POLR1G, C5orf15, LCTL, WARS2, HK1, RAB1A, RNF144B, RPL27, HSPD1, DHX29, LIMD2, RBBP4, RPL13, TAF10, IFT74, PKN3, AKTIP, CNTD1, PMCH, PUM2, WTAP, HIGD2A, NOXRED1, STUB1, MGAT2, TGS1, MED31, CSTPP1, TOM1L1, RPS12, PROCR, ALG1, UBC, TCF12, TLDC2, SELE, NOP53, RIF1, HSPA4, HBEGF, RPS8, CHD1, TMEM184A, TOX4, PTPN1, TRARG1, TPM1, GATC, IL6ST, CLVS1, RBM28, CDK4, ERMAP, PPIG, CD59, ABHD1, DDX46, UACA, KARS1, AFG2B, CCDC191, GFM2, EPRS1, ZACN, ANKRD37, POLE3, GPR137, MYG1, TGFBR2, CEBPZ, DLC1, RPS5, LNX1, METAP2, MKRN2, ZNF281, AGBL5, PIGB, TRABD, YIF1B, ACLY, DIPK1B, SIRT3, CANX, MRRF, DEXI, USP25, CCN2, CCDC190, CNP, CDC37, FER, MYEOV, RPL36AL, TP53RK, CLIC4, TAF1B, RGS5, RANBP9, PHC1, PP2D1, TMEM120B, ZC3HAV1L, GPN3, TOPORS, CALU, RPS4X, DUSP12, CYTIP, MISFA, APLP2, DDX5, EID1, CCNL1, MFSD11, HPCA, GPR39, CREG2, KLHL27, G3BP2, DNAJB4, CALM1, ARPC2, C1QTNF9B, OVOL3, SNX21, ADGRL4, RPL36, MASTL, UBB, PSMD1, CEP63, SRSF5, SET, WRN, ATP5PB, PYROXD1, KLF7, ARMCX3, RPS15A, TPT1, CRYBG3, ANP32E, EIF4A2, NNMT, PTPN12, PSMD2, ADIPOR1, SLAIN2, LSMEM2, LYAR, KLF9, ICAM2, DRAP1, ACTB, ZNF407, NUP153, CUL3, TMOD1, CHCHD2, POLR2B, PRSS54, CAVIN1, DHX36, SLC16A1, IQCK, RPL32, CLDN11, BCCIP, ANXA1, PKIA, OTUD5, WASHC4, NOX5, RPL19, KLF4, PUSL1, DDX21, PRG4, BTG3, NAMPT, CLTC, ERG, GRIA1, SLC9B1, ARHGAP45, SRSF11, PLPP1, RHOQ, NME7, BSG, AFG3L2, FANCL, RPL38, DNTTIP2, TUBA1A, C15orf40, GPANK1, TBC1D22B, TUBB4B, RPL6, HDAC10, GNAI2, KNOP1, PHF10, EFCAB10, TMA7, KIF13A, VTI1B, RPS6, SARNP, TKT, PDAP1, LOXL3, ICA1, COG7, RHCE, ATP5PF, SAR1A, MSS51, FUBP1, ESM1, RPL23, CCDC175, RPL23A, LRP11, SSR4, BRF1, SETX, SUMO1, PNISR, ZNF224, USP50, TNFAIP3, BCL2L12, ACTL6A, TTI2, B3GAT2, EME1, NPM1, RPL10, DNAH11, ANKRD1, MICA, EEF1D, TRAM1, MCRIP2, VTI1A, DNAJA1, BAZ1A, NUCLEOLIN, CCT3, RECQL, XRCC5, TBCK, EEF1G, CHST11, HSP90B1, SLC25A35, IARS1, RMP64, DMTF1, WDR38, TIMM17B, ACVRL1, DYNC1LI2, DDTL, SRSF3, HEATR1, FOS, RER1, SLC5A2, DDAH1, TMEM140, EEF1A1, TDG, SLC5A6, CAPS, FN1, MMACHC, NCAPG, INTS13, DDX10, DCBLD1, SNRPD3, CAVIN2, CDH5, BTD, RIN2, AMPH, BAG4, PRR19, RAI14, CUL5, ZNF3, RPL12, LONP1, SERTM2, TXNRD1, SRGN, NAP1L4, LYRM1, COG5, PKMYT1, SLC38A6, ITGB1, SRSF9, CIMIP2A, EXOSC8, SLC30A1, ABCE1, SRR, SAP30BP, ISYNA1, PRR29, TXNRD2, ESRRA, AGAP2, NRM, TNPO1, TM4SF1, SPDYA, TFB1M, CD7, SEMA6C, GNL2, TMEM91, LOXL2, CENATAC, SNX22, SLC4A1AP, HNRNPC, C11orf71, RPL8, COPB1, TRAPPC13, CGGBP1, LGALS8, CP, CSRP1, PDP1, ANAPC13, OAZ1, ARHGAP18, CLEC14A, PCBP2, CREBBP, MATR3, SEC31A, ACTG1, CEP290, MTIF3, PDCD4, ACOT2, KRI1, PDIA4, PSMC2, ARHGEF39, RAD17, CRYZ, BLCAP, RPL37A, ACBD3, VIM, TMED2, VCP, CAV2, KBTBD4, APLNR, TAF6, PLTP, EDN1, COL8A1, NPRL3, GJD3, CPT2, HINT1, PTTG1IP, MYO1C, SLC35E2B, ITGAV, PPP2R5D, PDHX, MUTYH, ZNF394, CCDC85B, PPP1R18, SRRM5, GLRX3, RPAP1, GSTP1, PLOD2, RPL37, P4HB, NUDT6, CIDEB, RALB, EEA1, NOA1, PICALM, FBXW11, TMEM97, SLC15A3, TMEM200B, TRPT1, CHORDC1, RPL10A, FSTL1, STAB1, DOCK4, SERP1, ARHGAP5, SIRAL1, ARG2, RPL4, IQGAP1, MMEL1, MYL12B, NOP58, SNRPD2, EIF2AK1, GTF3A, XRN2, KMO, MYNN, HYAL3, GBA2, HSPA8, MORF4L2, PEX10, CDC123, DOC2A, CAST, AGPS, TCP1, ACAA2, RPL34, NFS1, MRNIP, REM2, SDCCAG8, RPAIN, NUDT7, RXRB, TUBGCP2, MMP14, RPS14, YARS2, ABRAXAS1, ZNF232, IDH3G, RHOV, MIF4GD, RBIS, ELF2, CNPY2, PCCA, C22orf15, ZSCAN31, TCEAL4, RPL24, TOMM20L, PRIMPOL, RPS3, TCOF1, RPL22, BMX, RPL5, THAP3, TNFRSF10D, SLC18A2, LGALS1, RB1CC1, GNG11, PSMA4, GABPB1, CD9, RPS20, COL5A2, EFEMP1, RPS9, PRNP, ACYP2, ARPC5, APP, C6orf52, RPL35, TMX2, RSRC2, CXCL1, SERINC1, SENP1, KBTBD3, WDFY1, LRTOMT, NCAPH2, IL33R, ZNF697, RGP1, YBX1, CASKIN1, ANKRD42, LRRC75A, TCEAL9, RPS24, MAST4, TSR1, NUDT5, RASSF2, SLC39A7, BIRC2, POLR2J, SNX9, TBCE, BOD1L1, LMNA, SLBP, HDAC2, COQ10B, GUCD1, MYBBP1A, KRR1, DDX52, RPS18, PTMA, SUPT7L, RPL30, CENPN, SGK1, TWF1, ANAPC10, MRPL20, ZMYM6, ATRAID, PRORP, DALRD3, SMPD4, FNDC3A, CHTOP, ANKRD6, SPAG17, GOLIM4, SLC3A1, FOXC2, DYNLRB1, STBD1, CALD1, ACTR3, IER5, ECM1, LNP1, EHD1, GARIN5A, BRK1, LTB, ATG7, RPL27A, FAM107B, RNF39, ZFYVE16, MSN, SLC16A9, BCL10, NAPEPLD, ZNF341, DOP1A, POLR2I, RNASEH2C, RIOX2, RAB6A, EXTL2, NSA2, EEF2KMT, C16orf46, UFSP2, UBQLN1, UBXN4, DPF3, MTREX, SNAPC5, ACIN1, SAMD11, SURF6, TMEM245, CCAR1, CFAP73, RPF1, PTPMT1, DIMT1, LDHA, PHKG1, KIF5B, MRPS12, EIF2S3, TMEM35B, NKAPD1, MEA1, C2orf72, PMS1, LAMC2, FZD4, MRPS15, LRIG2, CCDC66, TUBA1B, SRRD, SERBP1, CXCL16, SPG7, FUZ, DCAF13, DNAJC7, LUC7L3, NCOA4, CAPRIN1, EIF4G2, FAM32A, INTS8, TVP23A, CNOT2, NAV2, HJV, PRKRA, CAPN12, LRPPRC, SPARC, PIGF, PLGRKT, WHR1, ERBIN, WDR33, GABPA, MCMDC2, CAV1, THOC2, DUS2, YWHAE, WDR6, MTFP1, NAA20, SPOUT1, JMJD8, ECHDC1, BAIAP3, GAPDH, MXD3, ZFYVE19, SYNC, POLDIP2, TRAPPC4, SPCS3, HK2, HSP90AB1, RPL26, TMEM50B, PRPF31, ENDOG, E2F5, BMP6, GIMAP4, TXNDC17, C1orf56, TM6SF1, SERPINE1, C1QBP, TMSB4X, TUBA1C, AP1AR, CD320, SEC61A2, DDIT3, EIF3A, GPX1, TDRD3, PPM1G, RPSA, LRRC59, SUPT20H, ZBTB11, RAD9A, DDX17, IMMP1L, PDE4B, CALR, APBA1, VRK2, RACK1, HNRNPU, IGFBP7, ZBTB38, MCPH1, RBM25, ATP5F1A, TAF5, CABP7, UCHL5, CNN3, ADAM9, EIF3D, SSB, RPL7, MCL1, KDM4C, SCAND1, TSPYL5, ANXA2, TBCB, REP15, RPL29, RPL18, AMMECR1L, CCDC197, SREK1, BRD2, SLC34A1, CCL20, SMC1A, MBNL1, PRSS23, MAP3K15, EIF4E, FAM50A, SLC12A6, PLS3, SIAE, KTN1, INTS5, ANXA5, ANP32A, MRPS18C, SRSF4, S1PR1, NR2C2AP, IK, CHADL, USO1, NFKBIA, BBOF1, PUM3, BAZ2B, RBM39, BRICD5, OR10AD1, TRIM27, WDR83, SF3B1, HARS1, CCT6A, JUND, CCNY, NPRL2, TJP1, XPOT, KCNK6, ITGA5, NDUFS2, SHARPIN, NARS1, ATP6V1C2, PTGDR2, BCAT1, SLC24A5, CCT7, TPR, DDX31, BEX3, H4C16, C1orf122, CD2AP, SRPX, SLC4A5, MROH8, ARHGAP24, MRPS7, CCL2, XIRP1

Column: supp_gr.210005.116_Supplemental_Table_S2.xlsx-30min_TNFa_vs_C646_upregulated-gene_name
Caption: Supplemental Material
Genes (650): LIG3, DDX49, AAGAB, ECT2L, FAM117B, CLDN18, NDUFAF7, PDIA2, LRRTM2, FRMD5, TSSK4, B9D2, SLC24A1, NTAN1, COMMD5, INVS, PLN, ATRIP, DBP, GPR68, CKS1B, DTNBP1, RARRES1, CXCR6, SLC60A1, OR1L6, C1orf35, AMBP, TCAF2, FAM229B, RDH5, VASN, CDC42SE2, GNRHR, BAP1, SLC48A1, GZF1, AK2, AGPAT4, ARID5A, FKBP9, ATAD5, CYP2W1, EVI2B, UPK1B, SLC46A2, LRRC41, RAD52, AGPAT2, FARP1, COQ10A, SLC6A4, EPGN, NF2, MAP1LC3B, PPP4R2, SOX12, NUP50, GNPDA1, KCNQ1, CCDC97, SLC12A5, TRAP1, CLDN7, FANCC, VPS9D1, PRPS1, SPATA46, MARVELD3, CHRNB2, FAXDC2, PDZD2, ARMC10, GPER1, NFKBIE, PMEL, IRF7, ZHX3, PARD6A, CRLF3, NSUN7, ACTL7A, PPM1M, NDRG4, UBXN2B, RASGRP3, RAB42, SYT2, ADCY1, METTL15, FBXL2, DLK2, SLC68A1, ZBTB5, DTYMK, MAPK10, KLHL12, CBL, FAM20A, WNT4, ZBTB2, GLB1L, CCR6, HTR3E, SURF1, GPX2, ATP5MC1, TRAF4, UBE2QL1, CDK13, CKB, USP44, EML6, KCTD19, WDR76, CDH20, HTR2B, OTUB2, COL9A2, METTL2B, MED9, COL6A6, PRUNE2, BEST4, DRC2, PLEKHG1, FDX1, LDLRAD2, LRRN4, PDXDC1, ZNF552, SLFNL1, TMEM150A, AAAS, ZBTB48, HIPK4, MIMS2, ATP2C2, IL12RB2, PRR15L, OR2D3, PPP2R5A, TMED5, SEC13, POP5, KDM1B, STK32B, ITGB1BP1, ZNF554, BNIP3, C17orf78, C1D, ATP8B1, DNAAF8, GPR18, RUNDC3B, CNOT11, TUBA3D, MFSD2B, MOCS2, MAP6D1, XRCC3, S1PR3, TMEM150C, TMPRSS11D, LYPLA2, TEAD3, MREG, CAMK2A, DDX51, VSNL1, CTSH, PCGF3, ACKR5, RFTN2, ART1, LPAR6, SMLR1, UBE2G2, KCTD4, POU5F1B, CEACAM16, NCF2, RAB6B, UBE2R2, GPR151, NODAL, QTGAL, SGCG, SERPIND1, FLRT1, ZNF556, RWDD4, RXFP4, IRF5, KCNV2, NUP85, RNF13, FKBP14, ANGPTL7, ANKRD53, ERVFRD-1, BTBD9, PCSK1, PPT1, FOXA1, CNTN2, GLMP, MYOZ3, GLDC, KLHL29, SHC3, SLC7A7, GOPC, WNT2B, C2orf69, FRRS1, C3AR1, DCLK2, PIGH, PVRIG, CCDC200, GPR82, PLEK2, FAM171A2, CDS1, CCDC28B, TOR3A, ALG12, TECR, TSSK3, SMC1B, MCC, SELENOO, NRIP2, INO80C, RRAGA, ANKH, TMEM216, SLA, TATDN1, NNAT, SERPINF1, SMIM29, AQP11, KDF1, SRPK3, SLC47A2, SENP2, MXRA7, GLIPR1L2, ACTL10, PRSS48, NFYB, CLDN24, FBXO41, CYP3A5, RUFY1, TM4SF20, SLC16A6, RWDD2A, AIDA, UBAP2, FOXK2, RPP30, LOXL4, ANGPT2, ETFBKMT, TMEM204, SIGLEC15, MYO1H, GPATCH11, CABYR, GPR34, BTBD6, RNF24, EPCIP, PAQR8, TMEM175, PRH2, KLB, ECM2, SELENOM, MAPT, ZFAND2B, INSM2, CERS5, PTPRCAP, DNAJC22, DYNC2I2, NUTM2D, EPHX1, PLD6, NOCT, SPON1, UBE2N, SPDYE5, DCDC2B, FNBP1L, FILIP1L, SLC35B2, UQCRQ, ZNF154, ANKRD61, PCDH11X, ANGPTL1, NRG4, GK3, ACE2, OR5C1, ERCC6L, RSPH4A, PLEKHG6, CCDC196, ARHGAP44, FREM3, ASB8, NASP, SASS6, BTBD18, MMP21, DNAH7, FRMPD4, NR2F2, TMEFF2, SMIM5, ANKRD23, SIRT1, AIM2, IRAK4, FSIP1, COCH, DENND2D, APPL2, METTL25B, LENG9, NIF3L1, ASXL1, AVPI1, C17orf58, PPFIA1, CARHSP1, GPR37L1, AMIGO3, THYN1, CAPN3, TAC4, ELAVL3, MLANA, GPLD1, FAM184B, TMT1A, ZBTB12, ASB18, SMIM14, CCR7, MAGI3, SLC35A1, TMEM208, SPDYE1, LIN28A, CCDC121, ZNF506, IGSF6, NAIP, HAS1, AMN, SHOC1, IRF1, PLIN4, KCNRG, ABHD15, PROX2, MANEAL, ASB16, GOLGA1, APCDD1L, C11orf42, INSYN2A, SPPL3, MYH10, COA5, SLC35G2, GMPR, RETSAT, SETMAR, SMYD2, SH2D3A, GSDME, MBP, CYC1, TMPRSS6, SRA1, MEGF11, TACR1, ZNF750, MYSM1, TIPE2, PGAM5, NAP1L5, TRIM45, FAM168A, SERPINB1, IDH3A, KLHL10, ACAT1, CCSAP, DUXA, KCNJ13, TTPAL, GP1BA, SLC37A2, CXCR5, MLH3, PARP2, RASGRP1, PCCB, LRRC4, NKPD1, ATXN3, TMEM41A, CDKN3, LASP1NB, WDSUB1, PSORS1C2, FAM217A, EMILIN2, ZNF483, CFB, SEBOX, ATG10, MCCD1, STXBP5L, BAIAP2L1, HEATR9, GHRL, CNMD, CDH23, RNH1, OXNAD1, GNE, CARD14, ANGPTL8, AMZ1, REC114, C3orf49, SGSM3, ZFP69, NUTM2G, ANGPTL3, CKMT2, ARL13A, CC2D2A, CSPG4, MRPL16, HAVCR2, BMPR1A, ZKSCAN3, LYSMD4, EVI2A, CA12, ZC3H12B, LCA5L, SEZ6, GPR146, UQCC6, MED19, R3HCC1, EFCAB13, ZNF837, RMND1, IGF1, TTYH1, PNO1, H1-8, WNT16, ST3GAL6, TRAFD1, SPATA21, PLBD1, PPL, TRPM5, ABITRAM, SLC25A42, PI16, DAPP1, PPP2R3A, CCNC, THRSP, LHFPL4, TMEM101, RBPMS, TRIM14, HOXA2, CFAP36, NAXD, ALK, POR, EFHC1, ZNF7, CD37, SUN2, PDGFRL, CEP95, COL3A1, PGP, MAK, SPATA31G1, RHOBTB1, IFNA1, RPH3AL, SDS, DNAJA4, KIAA2013, SPON2, GPR183, METTL21C, EPHA1, TMEM266, ADA, MLC1, CNTRL, UNC50, ADAM22, TENT5B, CDHR5, APOL5, NXPH3, SGPP2, CSRP2, HSPB9, ZNF814, PTPN2, CLOCK, OR2H2, ATXN2, KCTD18, ECT2, DLD, ARHGEF38, LDLRAD4, DDHD2, PCDHB16, ZNF671, CD160, TGFB3, DIO1, DFFB, ARHGEF4, CLDN20, IFFO1, OGFRL1, SPDYE6, CAMK4, FGF5, ZNF784, ZAR1, SMIM18, ORC6, CBX2, SLC25A29, L2HGDH, DDI1, BCAT2, OSMR, ADAMTS17, UFSP1, CRYBA1, NPPA, ADM2, CDCA3, IDH2, NUDT18, RIPOR3, TRIM13, AMMECR1, CMTM4, NPHS1, AKAP19, HEBP1, TMEM121B, DAGLB, TNIP2, KIF3A, CYB5D1, SCUBE3, SYNM, GRIK1, OSBP2, CLCN5, PCDH15, CALHM1, CLDN10, ASPN, CSF1R, ARLN, OAZ2, TAS1R1, C1orf210, SLC13A4, BBS4, BHLHA15, RBM4B, PEX39, LMO3, LDHAL6A, GALNT11, KDELR3, FEZ2, OGN, C2orf68, RTL5, TCIRG1, NSG1, CD5, EML4, FAM186B, SLC38A4, IDNK, LEAP2, LIPH, ZNF431, TCF7, NUMA1, SLC16A4, CTRB1, APOL1, PSTPIP1, COA1, EIF2B2, TREH, OMD, ACSM6, AMT, SLC22A23, B3GALT2, TBC1D20, NUTM2A, KLRD1, IZUMO4, LRP2BP, DRC9, TIGIT, PRRG4, SLC66A3, NMNAT1, RASGEF1A, PSMB4, KLHDC9, RNF213
